Paper: PMC8261504 (part 6 of 183)
Source: Rummagene, which extracts columns of genes from supplementary tables. Genes are given as human symbols even where the study used another organism, and not in the table's order.

Column: ADVS-8-2101458-s008.xlsx-S_Table_8_2_TCGA_cell_death-Unnamed_382
Caption: Supporting Table 8.2  Click here for additional data file
Genes (12): CALD1, DDIT3, GINM1, H1-0, ITGB1, KLC2, MED6, PDGFRB, PLAGL2, RAD1, RBM18, TEX261

Column: ADVS-8-2101458-s008.xlsx-S_Table_8_2_TCGA_cell_death-Unnamed_383
Caption: Supporting Table 8.2  Click here for additional data file
Genes (11): BLTP1, GNA11, ITGB2, LCE1D, LTBP2, MX2, PSMB10, RABGEF1, RHBDF1, VASN, ZC3H15

Column: ADVS-8-2101458-s008.xlsx-S_Table_8_2_TCGA_cell_death-Unnamed_384
Caption: Supporting Table 8.2  Click here for additional data file
Genes (12): ANK1, CAV1, CLDND1, COQ7, CTSE, FARSA, GJC1, ITGB5, PCDHGB1, SIPA1, SLC35A2, TRIM2

Column: ADVS-8-2101458-s008.xlsx-S_Table_8_2_TCGA_cell_death-Unnamed_385
Caption: Supporting Table 8.2  Click here for additional data file
Genes (11): ABCA5, AGRN, AIMP1, AJUBA, ITGB7, KRT20, MAP1LC3A, MBP, RND3, TMX1, TRIB2

Column: ADVS-8-2101458-s008.xlsx-S_Table_8_2_TCGA_cell_death-Unnamed_386
Caption: Supporting Table 8.2  Click here for additional data file
Genes (11): APOL1, ASPRV1, ITK, MAP1S, NDUFS4, NKX2-3, P2RY2, SDCBP2, SLIT2, STK17B, USE1

Column: ADVS-8-2101458-s008.xlsx-S_Table_8_2_TCGA_cell_death-Unnamed_387
Caption: Supporting Table 8.2  Click here for additional data file
Genes (12): APAF1, DCLRE1C, EPHA2, ITPR2, LYST, RNPC3, RWDD1, SKP1, SRRD, TAC4, TBL2, VSX1

Column: ADVS-8-2101458-s008.xlsx-S_Table_8_2_TCGA_cell_death-Unnamed_388
Caption: Supporting Table 8.2  Click here for additional data file
Genes (12): ABHD4, AP2B1, ARHGAP12, CDKN3, CSRP1, ECHDC3, FCGR3A, FMOD, IL27RA, ITPR3, SKP2, WWP1

Column: ADVS-8-2101458-s008.xlsx-S_Table_8_2_TCGA_cell_death-Unnamed_389
Caption: Supporting Table 8.2  Click here for additional data file
Genes (11): AHDC1, C1orf159, EIF5B, HOXB7, JAK1, JAK3, KRT16, MORC4, P2RX4, SDC2, ZNF282

Column: ADVS-8-2101458-s008.xlsx-S_Table_8_2_TCGA_cell_death-Unnamed_390
Caption: Supporting Table 8.2  Click here for additional data file
Genes (11): ANP32B, CHD6, CXCL8, FGFBP1, IGFBP4, JAK2, LRRC57, PSPH, RAD50, RPS12, SMARCE1

Column: ADVS-8-2101458-s008.xlsx-S_Table_8_2_TCGA_cell_death-Unnamed_391
Caption: Supporting Table 8.2  Click here for additional data file
Genes (11): ARFRP1, ARIH1, BCAP29, C11orf86, CCDC86, CTH, JAK3, NOP9, PXMP2, SFI1, TRIM16

Column: ADVS-8-2101458-s008.xlsx-S_Table_8_2_TCGA_cell_death-Unnamed_392
Caption: Supporting Table 8.2  Click here for additional data file
Genes (11): CARD10, CDK16, ESYT1, GSTZ1, JUN, PLBD2, PODXL, RIOK3, TFDP2, VWA5A, ZNF16

Column: ADVS-8-2101458-s008.xlsx-S_Table_8_2_TCGA_cell_death-Unnamed_393
Caption: Supporting Table 8.2  Click here for additional data file
Genes (11): ARF1, FBXO38, FYB1, GPR153, HYAL2, PSMB10, PURA, RNASEH2C, UBXN6, WDR33, ZCWPW2

Column: ADVS-8-2101458-s008.xlsx-S_Table_8_2_TCGA_cell_death-Unnamed_394
Caption: Supporting Table 8.2  Click here for additional data file
Genes (12): ARSJ, FOSL2, GOLGB1, GSTZ1, HMGA2, KIF2A, KRT23, MICA, MSH3, RHBDF1, UBE2Z, XDH

Column: ADVS-8-2101458-s008.xlsx-S_Table_8_2_TCGA_cell_death-Unnamed_395
Caption: Supporting Table 8.2  Click here for additional data file
Genes (11): CCDC68, DSPP, HNRNPAB, KIF3C, MDH2, RPL22L1, SOX17, SPPL3, STAT1, TMEM41A, ZNF451

Column: ADVS-8-2101458-s008.xlsx-S_Table_8_2_TCGA_cell_death-Unnamed_396
Caption: Supporting Table 8.2  Click here for additional data file
Genes (11): ADAM22, CCNC, DMTF1, DSN1, KIF5A, LMF1, NTHL1, SIAE, SLC39A4, TADA2A, ZNF148

Column: ADVS-8-2101458-s008.xlsx-S_Table_8_2_TCGA_cell_death-Unnamed_397
Caption: Supporting Table 8.2  Click here for additional data file
Genes (12): CCK, KIF5B, KLF12, PLEC, PMPCA, SERPINB5, SOS1, STN1, STX12, TAF12, TFPI2, UGGT2

Column: ADVS-8-2101458-s008.xlsx-S_Table_8_2_TCGA_cell_death-Unnamed_398
Caption: Supporting Table 8.2  Click here for additional data file
Genes (12): CTHRC1, DCLRE1C, FLCN, FSTL1, HES6, KIR2DL1, PDCD4, PPM1F, SPTBN2, TAF9B, TRAF3IP2, TTC7A

Column: ADVS-8-2101458-s008.xlsx-S_Table_8_2_TCGA_cell_death-Unnamed_399
Caption: Supporting Table 8.2  Click here for additional data file
Genes (12): GNB1L, KIR2DL2, LIF, MEST, PITX1, PLK3, PUS7L, RASSF5, SOCS4, SRC, TMSB15A, XIAP

Column: ADVS-8-2101458-s008.xlsx-S_Table_8_2_TCGA_cell_death-Unnamed_400
Caption: Supporting Table 8.2  Click here for additional data file
Genes (12): ATRN, CDH1, COL4A3, CORO1A, GDE1, GGCT, KIR2DL3, MPHOSPH10, SMYD2, TRIM21, UBE2D4, ZNF354A

Column: ADVS-8-2101458-s008.xlsx-S_Table_8_2_TCGA_cell_death-Unnamed_401
Caption: Supporting Table 8.2  Click here for additional data file
Genes (12): ACOT6, ALOX12, ATR, EXOC1, KIR2DL4, MARK3, PLEK2, SGF29, SLC25A24, SNAI2, STIM1, WDR77

Column: ADVS-8-2101458-s008.xlsx-S_Table_8_2_TCGA_cell_death-Unnamed_402
Caption: Supporting Table 8.2  Click here for additional data file
Genes (12): ANGEL1, COL14A1, DDX10, HMCES, ICOSLG, KIR2DS1, MS4A2, PRMT7, SH3GL1, STK10, SYK, TRAPPC12

Column: ADVS-8-2101458-s008.xlsx-S_Table_8_2_TCGA_cell_death-Unnamed_403
Caption: Supporting Table 8.2  Click here for additional data file
Genes (12): AAGAB, ASL, DNPH1, ERBB3, KIR2DS2, MAP3K7, NACC2, NRIP1, PPFIA1, RPAP3, TMEM160, TUBB2A

Column: ADVS-8-2101458-s008.xlsx-S_Table_8_2_TCGA_cell_death-Unnamed_404
Caption: Supporting Table 8.2  Click here for additional data file
Genes (12): COL5A1, CUL7, DUSP6, GNAO1, ITGB3BP, JUN, KIR3DL1, LIPA, MAPK14, NKD2, NR4A1, TAP1

Column: ADVS-8-2101458-s008.xlsx-S_Table_8_2_TCGA_cell_death-Unnamed_405
Caption: Supporting Table 8.2  Click here for additional data file
Genes (12): KIR3DL2, MDN1, MESP1, PACRG, PER1, SMC4, SRC, ST3GAL2, TAP2, TMEM109, UBA2, YIPF6

Column: ADVS-8-2101458-s008.xlsx-S_Table_8_2_TCGA_cell_death-Unnamed_406
Caption: Supporting Table 8.2  Click here for additional data file
Genes (12): ATG3, CAV2, DCTPP1, ELOC, HEATR1, KLRC1, SERPINH1, SNRPD1, TRIM25, TSLIG1, UBAP1, XRCC2

Column: ADVS-8-2101458-s008.xlsx-S_Table_8_2_TCGA_cell_death-Unnamed_407
Caption: Supporting Table 8.2  Click here for additional data file
Genes (11): ALDH1L1, ELOB, FAS, IFI16, KLRD1, LYST, MEAF6, MFAP3L, NUDT12, PDS5B, THYN1

Column: ADVS-8-2101458-s008.xlsx-S_Table_8_2_TCGA_cell_death-Unnamed_408
Caption: Supporting Table 8.2  Click here for additional data file
Genes (12): BEND5, BTK, CUL3, ELMO2, HK2, IER3IP1, KLC1, KLHL20, MIMS2, PTPN11, SAT1, ZFYVE16

Column: ADVS-8-2101458-s008.xlsx-S_Table_8_2_TCGA_cell_death-Unnamed_409
Caption: Supporting Table 8.2  Click here for additional data file
Genes (12): ACTB, ASB9, CLCF1, GALNT1, GEMIN4, GNGT2, GSN, HSBP1, KIF11, MDFIC, SNAP29, TPP2

Column: ADVS-8-2101458-s008.xlsx-S_Table_8_2_TCGA_cell_death-Unnamed_410
Caption: Supporting Table 8.2  Click here for additional data file
Genes (12): ALAD, C3, DBH, EPYC, KIF22, MKKS, ORC1, OSER1, PTPN13, RBM3, RUNDC3A, SECISBP2L

Column: ADVS-8-2101458-s008.xlsx-S_Table_8_2_TCGA_cell_death-Unnamed_411
Caption: Supporting Table 8.2  Click here for additional data file
Genes (12): ABCC5, ANGPT1, BCL10, CDC42, DNAJC5, DPH5, KPNA1, NKX1-2, PLK2, PPIP5K2, TRAF6, WTAP

Column: ADVS-8-2101458-s008.xlsx-S_Table_8_2_TCGA_cell_death-Unnamed_412
Caption: Supporting Table 8.2  Click here for additional data file
Genes (12): ARHGAP45, BOLA1, IGFBP4, IRF1, KPNB1, MORF4L1, MSH6, OBSL1, PFKFB1, SLX1B, TCEAL1, TSC2

Column: ADVS-8-2101458-s008.xlsx-S_Table_8_2_TCGA_cell_death-Unnamed_413
Caption: Supporting Table 8.2  Click here for additional data file
Genes (11): ANXA3, KPNA2, MSRB2, MYO10, PIP5K1B, PNPLA2, PPP1R12A, PURA, RCBTB1, SERINC3, SKP2

Column: ADVS-8-2101458-s008.xlsx-S_Table_8_2_TCGA_cell_death-Unnamed_414
Caption: Supporting Table 8.2  Click here for additional data file
Genes (11): DAPK2, DLG1, EXO5, H2AX, KPNA3, MBTPS2, RSF1, SLC30A6, SPDL1, TFCP2L1, ZNF821

Column: ADVS-8-2101458-s008.xlsx-S_Table_8_2_TCGA_cell_death-Unnamed_415
Caption: Supporting Table 8.2  Click here for additional data file
Genes (11): ARG2, BRIX1, CHTOP, DSTN, ELP5, EPHA1, GADD45G, GMFB, KPNA4, RAB31, SYCP3

Column: ADVS-8-2101458-s008.xlsx-S_Table_8_2_TCGA_cell_death-Unnamed_416
Caption: Supporting Table 8.2  Click here for additional data file
Genes (10): ATOX1, DDX25, KPNA5, NAP1L1, PPP1R12A, SPRR1A, TCTN3, TMEM151B, UBR2, ZFX

Column: ADVS-8-2101458-s008.xlsx-S_Table_8_2_TCGA_cell_death-Unnamed_417
Caption: Supporting Table 8.2  Click here for additional data file
Genes (12): ADCY7, ADRB2, ARPC5L, BET1, BRCC3, INTS9, KIF5B, KRAS, PSIP1, RAD17, SCIN, TYROBP

Column: ADVS-8-2101458-s008.xlsx-S_Table_8_2_TCGA_cell_death-Unnamed_418
Caption: Supporting Table 8.2  Click here for additional data file
Genes (11): COL4A5, FXYD1, KANK1, KCNK2, PEDS1-UBE2V1, PTGR1, RCAN1, RPL30, SP100, SPP1, UTP20

Column: ADVS-8-2101458-s008.xlsx-S_Table_8_2_TCGA_cell_death-Unnamed_419
Caption: Supporting Table 8.2  Click here for additional data file
Genes (11): ALOXE3, ART4, CNTLN, GBP7, HSPH1, LRRFIP1, MRPL24, PARPBP, RABEP1, TMT1A, ZNF318

Column: ADVS-8-2101458-s008.xlsx-S_Table_8_2_TCGA_cell_death-Unnamed_420
Caption: Supporting Table 8.2  Click here for additional data file
Genes (11): AMZ2, CCDC15, DNAJB9, FER, GAPDH, HPS1, ITGA4, LBP, PCNX1, RIOK2, TM7SF3

Column: ADVS-8-2101458-s008.xlsx-S_Table_8_2_TCGA_cell_death-Unnamed_421
Caption: Supporting Table 8.2  Click here for additional data file
Genes (12): ACOT13, GGNBP2, GPR155, LCK, NECAB2, NFATC1, PCDH8, SIK1, SKAP2, SLC5A6, UBA52, ZNF281

Column: ADVS-8-2101458-s008.xlsx-S_Table_8_2_TCGA_cell_death-Unnamed_422
Caption: Supporting Table 8.2  Click here for additional data file
Genes (11): CBY1, CRYGA, EIF5B, INSIG1, LCP2, PKP3, PLP2, PTN, RGS16, SCP2, TOB1

Column: ADVS-8-2101458-s008.xlsx-S_Table_8_2_TCGA_cell_death-Unnamed_423
Caption: Supporting Table 8.2  Click here for additional data file
Genes (11): DOCK1, FBXO25, FNDC5, LGALS3, MBD4, N4BP2L1, PDIA5, SLC2A3, SOX4, TMPRSS6, TSPAN4

Column: ADVS-8-2101458-s008.xlsx-S_Table_8_2_TCGA_cell_death-Unnamed_424
Caption: Supporting Table 8.2  Click here for additional data file
Genes (12): APOH, BDH2, C3, CCN1, CTF1, DEFB132, FAM174C, LAMTOR3, RPP30, SLC25A10, UBA1, ZCCHC2

Column: ADVS-8-2101458-s008.xlsx-S_Table_8_2_TCGA_cell_death-Unnamed_425
Caption: Supporting Table 8.2  Click here for additional data file
Genes (12): ACOT13, BMP5, BPGM, LNPEP, MAOA, MMP15, OSBPL9, RIMS1, SEC62, SHROOM3, UBA7, URI1

Column: ADVS-8-2101458-s008.xlsx-S_Table_8_2_TCGA_cell_death-Unnamed_426
Caption: Supporting Table 8.2  Click here for additional data file
Genes (11): ARHGEF26, DKK3, DOCK1, FGFBP1, GINS4, PCMTD2, PYROXD1, SGCD, ST6GALNAC4, TLE1, UBE2A

Column: ADVS-8-2101458-s008.xlsx-S_Table_8_2_TCGA_cell_death-Unnamed_427
Caption: Supporting Table 8.2  Click here for additional data file
Genes (12): CD180, EN1, ENO3, HAUS6, INAVA, IQCK, KCNJ2, NOC3L, NSMCE1, TNFRSF12A, UBE2B, ZNF207

Column: ADVS-8-2101458-s008.xlsx-S_Table_8_2_TCGA_cell_death-Unnamed_428
Caption: Supporting Table 8.2  Click here for additional data file
Genes (12): ALPK3, DHX34, LYN, MSMO1, PGCKA1, PPIG, S100A3, SHMT1, SSU72, UBE2D1, UQCC4, ZNF91

Column: ADVS-8-2101458-s008.xlsx-S_Table_8_2_TCGA_cell_death-Unnamed_429
Caption: Supporting Table 8.2  Click here for additional data file
Genes (12): ANTXR1, AP3S2, BMPER, C6orf62, CWC27, DEFB103A, FOXF2, KLF6, MAL2, PLK2, TTC1, UBE2D2

Column: ADVS-8-2101458-s008.xlsx-S_Table_8_2_TCGA_cell_death-Unnamed_430
Caption: Supporting Table 8.2  Click here for additional data file
Genes (12): BRSK2, CTSA, DGAT1, EFNB2, ELP3, MBL2, RDX, RNASEH2A, RPL27A, STX1A, TM7SF3, UBE2D3

Column: ADVS-8-2101458-s008.xlsx-S_Table_8_2_TCGA_cell_death-Unnamed_431
Caption: Supporting Table 8.2  Click here for additional data file
Genes (12): ART1, CDKN2AIP, COL4A1, DCAF1, EMC2, HESX1, MEAK7, NUB1, PPDPF, UBE2E1, WWOX, ZNF177

Column: ADVS-8-2101458-s008.xlsx-S_Table_8_2_TCGA_cell_death-Unnamed_432
Caption: Supporting Table 8.2  Click here for additional data file
Genes (12): ACSL5, BRAP, CD46, DDX6, FOLR1, IVD, RASSF1, SLC35A3, UBE2E2, USP21, WDR86, WRN

Column: ADVS-8-2101458-s008.xlsx-S_Table_8_2_TCGA_cell_death-Unnamed_433
Caption: Supporting Table 8.2  Click here for additional data file
Genes (12): DCAF8, DENND1A, FER, FLT1, IL3RA, MDM2, NCF2, SH3BGR, SNCA, TRIM8, UBE2G1, VWA7

Column: ADVS-8-2101458-s008.xlsx-S_Table_8_2_TCGA_cell_death-Unnamed_434
Caption: Supporting Table 8.2  Click here for additional data file
Genes (12): HEATR6, IGFBP1, LTA4H, MCCC2, MEF2A, POGLUT3, RNF181, SAP30L, SMARCA2, THBD, TMEM163, UBE2G2

Column: ADVS-8-2101458-s008.xlsx-S_Table_8_2_TCGA_cell_death-Unnamed_435
Caption: Supporting Table 8.2  Click here for additional data file
Genes (12): ATP6V1E1, DCAF10, MEF2C, PDCD4, SLC6A8, TATDN1, TM4SF1, TMEM41B, TOMM5, UBE2H, USP13, VTA1

Column: ADVS-8-2101458-s008.xlsx-S_Table_8_2_TCGA_cell_death-Unnamed_436
Caption: Supporting Table 8.2  Click here for additional data file
Genes (12): CXCR4, KIRREL3, MAGT1, MEFV, MYH11, MYO1B, NAP1L3, SLC25A11, SPTLC1, THUMPD2, TMEM216, UBE2L3

Column: ADVS-8-2101458-s008.xlsx-S_Table_8_2_TCGA_cell_death-Unnamed_437
Caption: Supporting Table 8.2  Click here for additional data file
Genes (12): ABHD4, BEX3, CCL2, DOCK7, EFHD2, MAP3K1, PHLDA2, SC5D, SYF2, THUMPD3, UBE2N, ZNF74

Column: ADVS-8-2101458-s008.xlsx-S_Table_8_2_TCGA_cell_death-Unnamed_438
Caption: Supporting Table 8.2  Click here for additional data file
Genes (12): ACAD8, ALPL, CPXM1, EEF1AKMT3, EPHB4, GALM, HNRNPL, MAP3K3, MTPAP, PLS3, UBE2V2, WNT3

Column: ADVS-8-2101458-s008.xlsx-S_Table_8_2_TCGA_cell_death-Unnamed_439
Caption: Supporting Table 8.2  Click here for additional data file
Genes (12): AHR, ARMCX6, CIITA, CX3CL1, DCBLD1, FHL3, MIOS, PIGP, TEAD4, THAP1, UBE3A, WDR76

Column: ADVS-8-2101458-s008.xlsx-S_Table_8_2_TCGA_cell_death-Unnamed_440
Caption: Supporting Table 8.2  Click here for additional data file
Genes (12): ADAMTS12, CREM, EXOG, FAM114A1, FOXO4, OAS2, SCD, SLC7A11, THAP7, TSPAN9, TTC1, VASP

Column: ADVS-8-2101458-s008.xlsx-S_Table_8_2_TCGA_cell_death-Unnamed_441
Caption: Supporting Table 8.2  Click here for additional data file
Genes (11): ARL4D, BRCA1, CSTPP1, MRC1, MSRB1, RPL22L1, SLC23A1, SLC38A6, TAF1A, TCEA3, VAV1

Column: ADVS-8-2101458-s008.xlsx-S_Table_8_2_TCGA_cell_death-Unnamed_442
Caption: Supporting Table 8.2  Click here for additional data file
Genes (11): AP3S2, ARFGEF2, CCPG1, IFT27, NR1D2, PHF3, PPP1R3C, SURF4, UNC5C, VCAM1, XPOT

Column: ADVS-8-2101458-s008.xlsx-S_Table_8_2_TCGA_cell_death-Unnamed_443
Caption: Supporting Table 8.2  Click here for additional data file
Genes (12): ADCY7, BCAT2, BUB1B, CKAP5, DNMBP, GPCPD1, LMNB1, MT2A, MX2, POLR3K, VHL, YARS2

Column: ADVS-8-2101458-s008.xlsx-S_Table_8_2_TCGA_cell_death-Unnamed_444
Caption: Supporting Table 8.2  Click here for additional data file
Genes (12): C3orf52, CTSB, DNAJB1, DUT, NSRP1, RRH, SIX1, TRIM37, USP34, WAS, YIPF5, ZDHHC5

Column: ADVS-8-2101458-s008.xlsx-S_Table_8_2_TCGA_cell_death-Unnamed_445
Caption: Supporting Table 8.2  Click here for additional data file
Genes (12): ALDH8A1, BBLN, CCNH, CXADR, FKBP1A, M6PR, MTMR3, MX1, RBM17, SIN3A, TANGO2, YES1

Column: ADVS-8-2101458-s008.xlsx-S_Table_8_2_TCGA_cell_death-Unnamed_446
Caption: Supporting Table 8.2  Click here for additional data file
Genes (12): ADAM17, AFDN, APP, ASB5, FUT4, MTFR2, MX2, MYCT1, PDS5A, TMEM150A, YWHAB, ZNF746

Column: ADVS-8-2101458-s008.xlsx-S_Table_8_2_TCGA_cell_death-Unnamed_447
Caption: Supporting Table 8.2  Click here for additional data file
Genes (11): ANO9, IFIH1, KCNJ6, MFSD11, MYD88, NECTIN2, SFPQ, SLC35A5, SLC48A1, TLR4, YWHAZ

Column: ADVS-8-2101458-s008.xlsx-S_Table_8_2_TCGA_cell_death-Unnamed_448
Caption: Supporting Table 8.2  Click here for additional data file
Genes (12): ABCC5, ACCS, ATF1, DYRK1A, ECPAS, GLA, GPR3, RBL2, SLC29A2, TMBIM1, USP47, ZAP70

Column: ADVS-8-2101458-s008.xlsx-S_Table_8_2_TCGA_cell_death-Unnamed_449
Caption: Supporting Table 8.2  Click here for additional data file
Genes (12): CCNA1, CDR2L, COLQ, FEM1B, GLIPR1, HHATL, INTS8, NCAM1, TAPBP, TRAF5, ZBTB16, ZNF565

Column: ADVS-8-2101458-s008.xlsx-S_Table_8_2_TCGA_cell_death-Unnamed_450
Caption: Supporting Table 8.2  Click here for additional data file
Genes (12): CCDC102A, DAXX, DOCK4, EIF2S2, EIF3B, ID1, NCF2, PCIF1, PHACTR3, PIAS4, RAB7A, TCF4

Column: ADVS-8-2101458-s008.xlsx-S_Table_8_2_TCGA_cell_death-Unnamed_451
Caption: Supporting Table 8.2  Click here for additional data file
Genes (12): ADAM22, ATOSB, CREB1, DFFA, MAPKAP1, NCF4, PEX7, PIGO, TAX1BP3, TLR2, URI1, USP18

Column: ADVS-8-2101458-s008.xlsx-S_Table_8_2_TCGA_cell_death-Unnamed_452
Caption: Supporting Table 8.2  Click here for additional data file
Genes (12): BTBD7, H1-2, HAUS1, IMPA2, LTBP2, LYSMD2, NCK1, PRRC2C, RBMX, SWAP70, ULBP3, VOPP1

Column: ADVS-8-2101458-s008.xlsx-S_Table_8_2_TCGA_cell_death-Unnamed_453
Caption: Supporting Table 8.2  Click here for additional data file
Genes (12): ASMTL, CBR4, CFAP36, CHPF, CUX1, CXCL10, HECTD3, LRRC4, NEDD4, RRM1, THBS1, TNFRSF21

Column: ADVS-8-2101458-s008.xlsx-S_Table_8_2_TCGA_cell_death-Unnamed_454
Caption: Supporting Table 8.2  Click here for additional data file
Genes (11): CHCHD5, DESI1, DHRS3, DYNC2H1, FMOD, GPR85, MLPH, NEB, NFKB2, NOP16, ZNF274

Column: ADVS-8-2101458-s008.xlsx-S_Table_8_2_TCGA_cell_death-Unnamed_455
Caption: Supporting Table 8.2  Click here for additional data file
Genes (11): ASB13, CLDN10, DARS2, DYNAP, EHD1, HELLS, ITCH, NFKBIA, NIFK, SEC14L1, STK11IP

Column: ADVS-8-2101458-s008.xlsx-S_Table_8_2_TCGA_cell_death-Unnamed_456
Caption: Supporting Table 8.2  Click here for additional data file
Genes (12): ICAM2, JOSD2, NFKBIB, NGF, PRDX4, RASAL2, RBBP9, SOCS3, SP5, TBL1X, UBA5, WNK1

Column: ADVS-8-2101458-s008.xlsx-S_Table_8_2_TCGA_cell_death-Unnamed_457
Caption: Supporting Table 8.2  Click here for additional data file
Genes (12): CALM1, CRYAA, GRHL2, KIT, KLHL22, MAFK, MAGOHB, NDUFS7, NFKBIE, RANBP17, SLC4A7, TGFBI

Column: ADVS-8-2101458-s008.xlsx-S_Table_8_2_TCGA_cell_death-Unnamed_458
Caption: Supporting Table 8.2  Click here for additional data file
Genes (12): AP5Z1, CIDEB, CRLF2, DPY19L1, FRMD8, GLOD4, MUC13, NRAS, RCC1L, SNX16, SPRR1A, SPSB1

Column: ADVS-8-2101458-s008.xlsx-S_Table_8_2_TCGA_cell_death-Unnamed_459
Caption: Supporting Table 8.2  Click here for additional data file
Genes (12): BCL6, CDH19, CNN2, EFNA5, HYAL2, IL15RA, NUP88, PTBP3, RNF34, SLC27A1, SYNJ2BP, TTC33

Column: ADVS-8-2101458-s008.xlsx-S_Table_8_2_TCGA_cell_death-Unnamed_460
Caption: Supporting Table 8.2  Click here for additional data file
Genes (12): BCKDK, CD2, CGA, CTSG, JAKMIP2, MCM5, NF2, OAS1, RMND5A, SACK1H, ULBP2, ZFAND2A

Column: ADVS-8-2101458-s008.xlsx-S_Table_8_2_TCGA_cell_death-Unnamed_461
Caption: Supporting Table 8.2  Click here for additional data file
Genes (12): ARHGAP27, AZI2, BCR, CLEC2B, IL4, OAS2, PAK1IP1, POLR1G, SRXN1, TBXA2R, TRMT112, ULBP1

Column: ADVS-8-2101458-s008.xlsx-S_Table_8_2_TCGA_cell_death-Unnamed_462
Caption: Supporting Table 8.2  Click here for additional data file
Genes (12): B4GALT1, BTN3A3, C8orf82, CEMIP, CEP290, EOGT, LYSET, MYADM, OAS3, PDCD1LG2, SSBP1, ZDHHC18

Column: ADVS-8-2101458-s008.xlsx-S_Table_8_2_TCGA_cell_death-Unnamed_463
Caption: Supporting Table 8.2  Click here for additional data file
Genes (11): C11orf52, CALM2, CEP70, DUSP1, IL4R, P2RX7, POLM, SULT1E1, TMEM140, UBE3D, ZNF292

Column: ADVS-8-2101458-s008.xlsx-S_Table_8_2_TCGA_cell_death-Unnamed_464
Caption: Supporting Table 8.2  Click here for additional data file
Genes (12): ASZ1, COL1A1, CUL5, DEFB107B, FN3K, HMCES, MPC1, MRM1, PGM3, PIK3CA, RFLNB, STX7

Column: ADVS-8-2101458-s008.xlsx-S_Table_8_2_TCGA_cell_death-Unnamed_465
Caption: Supporting Table 8.2  Click here for additional data file
Genes (12): CALM3, CXCR6, DEFB104B, FKBP11, HSD17B4, MPDZ, NHSL1, P4HB, POLA2, RNPC3, VAT1, ZCCHC9

Column: ADVS-8-2101458-s008.xlsx-S_Table_8_2_TCGA_cell_death-Unnamed_466
Caption: Supporting Table 8.2  Click here for additional data file
Genes (12): ACADM, ADH5, BST2, CADM1, CALR, DEFB106B, EIF3M, OR56A5, PPP1R37, SND1, TSPAN17, WDFY3

Column: ADVS-8-2101458-s008.xlsx-S_Table_8_2_TCGA_cell_death-Unnamed_467
Caption: Supporting Table 8.2  Click here for additional data file
Genes (12): ATP8B1, BBS9, CCN2, CEP350, CGRRF1, DEFB105B, GAN, KLF5, LBX2, RPS6KB2, SOCS5, TRMT10B

Column: ADVS-8-2101458-s008.xlsx-S_Table_8_2_TCGA_cell_death-Unnamed_468
Caption: Supporting Table 8.2  Click here for additional data file
Genes (12): CD207, CMC2, CNBD2, CORO1A, EIF2AK2, NQO1, PAK2, POLD2, SLITRK1, SOD2, TRIM11, USP9X

Column: ADVS-8-2101458-s008.xlsx-S_Table_8_2_TCGA_cell_death-Unnamed_469
Caption: Supporting Table 8.2  Click here for additional data file
Genes (12): AOX1, APOA5, ARFGAP3, BAG3, BRD4, DPH5, GADD45B, GALNT6, KIF18A, PAK1, SDAD1, TENT4A

Column: ADVS-8-2101458-s008.xlsx-S_Table_8_2_TCGA_cell_death-Unnamed_470
Caption: Supporting Table 8.2  Click here for additional data file
Genes (12): CANX, FBXL3, GATM, HEXB, MAFG, PAK2, PIGO, PLEKHF2, RNF40, SNX15, TBC1D7, TBK1

Column: ADVS-8-2101458-s008.xlsx-S_Table_8_2_TCGA_cell_death-Unnamed_471
Caption: Supporting Table 8.2  Click here for additional data file
Genes (12): ATP6V1E1, BORCS6, CYP11A1, HTATSF1, LASP1, PCDH7, PCGF2, PRKN, RILP, SMARCAD1, TCEAL1, UBXN7

Column: ADVS-8-2101458-s008.xlsx-S_Table_8_2_TCGA_cell_death-Unnamed_472
Caption: Supporting Table 8.2  Click here for additional data file
Genes (12): ANAPC15, ASAH1, ATP2B1, CASP9, DHCR7, HOXA5, LIG3, OSBPL8, PRSS36, RSRC1, SIVA1, TRAT1

Column: ADVS-8-2101458-s008.xlsx-S_Table_8_2_TCGA_cell_death-Unnamed_473
Caption: Supporting Table 8.2  Click here for additional data file
Genes (12): AKT1S1, DCAF11, EXTL1, FAM117B, FRS3, LANCL1, PCBP2, PLPP3, RPL28, RSPO1, TOB2, TOP2B

Column: ADVS-8-2101458-s008.xlsx-S_Table_8_2_TCGA_cell_death-Unnamed_474
Caption: Supporting Table 8.2  Click here for additional data file
Genes (12): APBA3, CARD11, GTF3C6, HERPUD2, LCE2B, NUMB, PHF20L1, PPAT, SAR1B, SDAD1, SLC9B1, TLE4

Column: ADVS-8-2101458-s008.xlsx-S_Table_8_2_TCGA_cell_death-Unnamed_475
Caption: Supporting Table 8.2  Click here for additional data file
Genes (11): ADAM10, ASB3, DCTN5, DST, GTF2F2, KIAA2013, MSRB1, NAA15, ORC3, SNAP91, USPL1

Column: ADVS-8-2101458-s008.xlsx-S_Table_8_2_TCGA_cell_death-Unnamed_476
Caption: Supporting Table 8.2  Click here for additional data file
Genes (12): ALDH1B1, CUL3, DAD1, ENOX2, IRAK4, KLHDC8A, LGALS3BP, PRRX1, SLC7A8, TRIP13, TXNRD1, VPS36

Column: ADVS-8-2101458-s008.xlsx-S_Table_8_2_TCGA_cell_death-Unnamed_477
Caption: Supporting Table 8.2  Click here for additional data file
Genes (12): CUL2, DCTN4, EIF3A, HACE1, HEXIM1, KCNJ11, MIDN, PRKCA, RAB21, RPS6KA2, SLC6A9, WSB1

Column: ADVS-8-2101458-s008.xlsx-S_Table_8_2_TCGA_cell_death-Unnamed_478
Caption: Supporting Table 8.2  Click here for additional data file
Genes (11): CLK1, CUL1, GDF15, GRB14, HERC5, MDFIC, MFAP1, NMU, PHF3, PRDM1, UBQLN1

Column: ADVS-8-2101458-s008.xlsx-S_Table_8_2_TCGA_cell_death-Unnamed_479
Caption: Supporting Table 8.2  Click here for additional data file
Genes (12): APOBEC1, CSGALNACT2, IFNW1, KIF2B, METRN, SERPINB2, SLC23A2, SPATC1, STX5, TLR7, TRIAP1, WDR45

Column: ADVS-8-2101458-s008.xlsx-S_Table_8_2_TCGA_cell_death-Unnamed_480
Caption: Supporting Table 8.2  Click here for additional data file
Genes (12): CCDC134, ECSIT, FKBP4, IFTAP, ITGAL, MOB2, NDC80, PCCA, RET, SSX2IP, TRIB2, TRIM63

Column: ADVS-8-2101458-s008.xlsx-S_Table_8_2_TCGA_cell_death-Unnamed_481
Caption: Supporting Table 8.2  Click here for additional data file
Genes (12): ANGPTL6, ART3, BCS1L, MYCBP2, NMB, PDXK, QSOX1, RABGAP1, SORBS1, SPSB2, TLR8, UBA7

Column: ADVS-8-2101458-s008.xlsx-S_Table_8_2_TCGA_cell_death-Unnamed_482
Caption: Supporting Table 8.2  Click here for additional data file
Genes (12): AMPD3, C19orf44, CCNDBP1, DHX36, DNAJC22, MOAP1, OGN, ORAI1, PDCD1, PGRMC1, RCCD1, SMG7

Column: ADVS-8-2101458-s008.xlsx-S_Table_8_2_TCGA_cell_death-Unnamed_483
Caption: Supporting Table 8.2  Click here for additional data file
Genes (12): ANAPC5, CACNA2D2, CYP46A1, IFI16, KIFC3, MRPL23, PIK3R3, PTPN14, RGS17, RNF103, TANC1, UBTF

Column: ADVS-8-2101458-s008.xlsx-S_Table_8_2_TCGA_cell_death-Unnamed_484
Caption: Supporting Table 8.2  Click here for additional data file
Genes (11): ANAPC7, CRCT1, GJB5, IGSF5, IKBKG, IRF7, KIZ, NEIL3, RUBCNL, SGCA, SOX9

Column: ADVS-8-2101458-s008.xlsx-S_Table_8_2_TCGA_cell_death-Unnamed_485
Caption: Supporting Table 8.2  Click here for additional data file
Genes (12): AHSG, CELF4, ERLIN1, FAM216A, IFITM1, LYNX1, PHF10, PLXNC1, PNO1, RABGAP1L, RNF138, ZC3HAV1

Column: ADVS-8-2101458-s008.xlsx-S_Table_8_2_TCGA_cell_death-Unnamed_486
Caption: Supporting Table 8.2  Click here for additional data file
Genes (12): AMOTL1, ANTKMT, EIF2B1, IP6K2, KIF20B, LCOR, MAP2K3, SOCS1, TMED7, TOM1, TRAF3IP3, ZBP1

Column: ADVS-8-2101458-s008.xlsx-S_Table_8_2_TCGA_cell_death-Unnamed_487
Caption: Supporting Table 8.2  Click here for additional data file
Genes (11): AHCTF1, BMAL1, DYNLL1, MRPS14, RNMT, SLC25A33, SRY, TCL1A, TPRKB, TRIL, UBE2J1

Column: ADVS-8-2101458-s008.xlsx-S_Table_8_2_TCGA_cell_death-Unnamed_488
Caption: Supporting Table 8.2  Click here for additional data file
Genes (12): AVPR1A, BAX, CBL, CMPK2, DEFB1, EVL, FBXO4, MNAT1, SCG5, TXN2, UTRN, VAV2

Column: ADVS-8-2101458-s008.xlsx-S_Table_8_2_TCGA_cell_death-Unnamed_489
Caption: Supporting Table 8.2  Click here for additional data file
Genes (12): ANAPC11, AURKB, CBLB, ICAM5, NKTR, NUDT1, NXF2, SFXN2, SLC25A38, TAPBP, TRAFD1, WDR82

Column: ADVS-8-2101458-s008.xlsx-S_Table_8_2_TCGA_cell_death-Unnamed_490
Caption: Supporting Table 8.2  Click here for additional data file
Genes (12): ART1, CCL27, CDC23, CXCL2, EID1, ELOVL5, HHAT, PMPCB, QRSL1, SLC30A5, TTLL1, UBE2D4

Column: ADVS-8-2101458-s008.xlsx-S_Table_8_2_TCGA_cell_death-Unnamed_491
Caption: Supporting Table 8.2  Click here for additional data file
Genes (12): ACYP2, CEP170, CFAP97, CLDN11, CTSF, DPEP1, DYNC2LI1, G3BP1, MRTFA, RASA4, SHMT1, SLC39A8

Column: ADVS-8-2101458-s008.xlsx-S_Table_8_2_TCGA_cell_death-Unnamed_492
Caption: Supporting Table 8.2  Click here for additional data file
Genes (11): ASB1, CTNNAL1, EREG, FBXO6, KLHL25, RGS11, SNORC, TNFRSF14, TRAM2, TRMT10A, ZNF557

Column: ADVS-8-2101458-s008.xlsx-S_Table_8_2_TCGA_cell_death-Unnamed_493
Caption: Supporting Table 8.2  Click here for additional data file
Genes (12): ASB4, ATXN2, CALR, DNAJB4, DPP8, HOXA9, NPDC1, NUAK2, RIPK2, RSAD2, SKIC8, SLC14A2

Column: ADVS-8-2101458-s008.xlsx-S_Table_8_2_TCGA_cell_death-Unnamed_494
Caption: Supporting Table 8.2  Click here for additional data file
Genes (12): ASB2, CDC16, COA4, DCPH1, DDX39B, DPH1, ERAP1, MCPH1, MTF1, PDRG1, SLC4A4, SMOX

Column: ADVS-8-2101458-s008.xlsx-S_Table_8_2_TCGA_cell_death-Unnamed_495
Caption: Supporting Table 8.2  Click here for additional data file
Genes (12): ANAPC13, AP1S2, AP2B1, BNIP1, DIABLO, FGFR1, KRT4, MXD3, NIPBL, PDPK1, SLC20A1, ZCCHC14

Column: ADVS-8-2101458-s008.xlsx-S_Table_8_2_TCGA_cell_death-Unnamed_496
Caption: Supporting Table 8.2  Click here for additional data file
Genes (11): AP1M1, BRD2, CEBPD, ERAP1, ITGB4, ITPKC, LIPA, SLIRP, STRBP, TMEM167A, VPS26C

Column: ADVS-8-2101458-s008.xlsx-S_Table_8_2_TCGA_cell_death-Unnamed_497
Caption: Supporting Table 8.2  Click here for additional data file
Genes (12): BCL10, DNAJB4, FOXC1, KIF23, NCAPD2, OLR1, PIK3C3, RSAD2, SAMD8, TCIM, THRA, ZNF93

Column: ADVS-8-2101458-s008.xlsx-S_Table_8_2_TCGA_cell_death-Unnamed_498
Caption: Supporting Table 8.2  Click here for additional data file
Genes (12): FHOD1, FXYD6, HERC2, HOXC4, MPG, PIK3CA, PLSCR3, PPIH, PRKCD, RNF144B, SIN3B, UFD1

Column: ADVS-8-2101458-s008.xlsx-S_Table_8_2_TCGA_cell_death-Unnamed_499
Caption: Supporting Table 8.2  Click here for additional data file
Genes (12): ADAT1, AKR1B1, BTRC, DBNL, DNM3, DST, JAG1, MTUS1, PIK3CB, RETREG1, SMIM5, TAP2

Column: ADVS-8-2101458-s008.xlsx-S_Table_8_2_TCGA_cell_death-Unnamed_500
Caption: Supporting Table 8.2  Click here for additional data file
Genes (12): ANTXR1, CSTF1, EI24, IGLL1, NUDT4, PIK3CD, PRSS23, RWDD2A, SPMIP8, STAG2, TPM1, UBE3B

Column: ADVS-8-2101458-s008.xlsx-S_Table_8_2_TCGA_cell_death-Unnamed_501
Caption: Supporting Table 8.2  Click here for additional data file
Genes (12): CD274, DNAJB9, ESF1, HIC1, KLC4, MACROH2A1, MTF2, PIK3R1, WDR75, WRAP53, ZBTB20, ZFHX4

Column: ADVS-8-2101458-s008.xlsx-S_Table_8_2_TCGA_cell_death-Unnamed_502
Caption: Supporting Table 8.2  Click here for additional data file
Genes (11): ACAN, AOC3, BTG3, CAST, CPEB1, DNM1L, FAM53C, HADH, MAP3K14, PIK3R2, TXNIP

Column: ADVS-8-2101458-s008.xlsx-S_Table_8_2_TCGA_cell_death-Unnamed_503
Caption: Supporting Table 8.2  Click here for additional data file
Genes (12): ACTL7B, CDK4, DPP4, FAS, HSPD1, PDE12, PIN1, PIN4, RAB6A, RHOBTB3, SMIM3, SOCS3
